Source: Rummagene, which extracts columns of genes from supplementary tables. Genes are given as human symbols even where the study used another organism, and not in the table's order.

Genes (16): DVL1 DVL2 FZD1 FZD10 FZD2 FZD3 FZD4 FZD5 FZD6 FZD7 FZD8 FZD9 LRP5 LRP6 ROR1 ROR2
Column: msphere.00216-21-st001.docx-0-Target

Genes (89): ABCB1 ACTB AHR ANGPTL4 ANTXR1 AXIN2 B2M BGLAP BIRC5 BMP4 BTRC CACNA2D3 CCN2 CCN4 CCN5 CCND1 CCND2 CD44 CDH1 CDKN2A CDON CEBPD CUBN DAB2 DKK1 DLK1 DPP10 EFNB1 EGFR EGR1 ETS2 FGF20 FGF4 FGF7 FGF9 FN1 FOSL1 FST FZD7 GAPDH GDF5 GDNF GJA1 HPRT1 ID2 IGF1 IGF2 IL6 IRS1 JAG1 KLF5 LEF1 LRP1 MET MMP2 MMP7 MMP9 MYC NANOG NRCAM NRP1 NTRK2 PDGFRA PITX2 PLAUR PLPP3 POU5F1 PPARD PTCH1 PTGS2 RPLP0 RUNX2 SFRP2 SIX1 SMO SOX2 SOX9 TBXT TCF4 TCF7 TCF7L1 TCF7L2 TGFB3 TLE1 TWIST1 VEGFA WNT3A WNT5A WNT9A
Column: msphere.00216-21-st002.docx-0-Gene_Symbol

Paper: PMC8546699
